Gene lists read by software from the paper's tables and supplementary files (Rummagene). Names were converted to human gene symbols, whatever the organism studied; row order is not kept.

Genes (35): COX5A, NCOR2, ADAM8, RXFP4, PRAP1, SYT2, TBX4, NCAM2, VASN, ZBTB41, AP2A2, ELF3, GPR37L1, IFITM10, OR5M3, PPP1R12B, LGR6, OR2AK2, OR5M11, FUOM, SMYD2, UBE2T, TBX2, CALY, ART3, ECHS1, UTF1, SPRN, RNPEP, PAOX, PTPN7, RHOH, CORO7, TUBGCP2, ZNF511
Column: 12864_2018_4699_MOESM2_ESM.xlsx-Table_S4-Unnamed_15
Caption: interest were identified. The 400-bp genomic DNA sequence surrounding each targeted SNP (i.e., ± **2**)  Table S1. Primer information for CNV validation. Table S2. Characteristics of CNV and their overlapped genes. Table S3. Gene ontology (GO) of genes that overlap with CNV. Table S4. CNV-based GWAS results for the 10 phenotypes of interest among Holstein cattle. Table S5. qPCR validation of the significant CNV. (XLSX 96 kb)

Paper: PMC5930521
